Paper: PMC9667586
Gene lists read by software from the paper's tables and supplementary files (Rummagene). Names were converted to human gene symbols, whatever the organism studied; row order is not kept.

Column: 13046_2022_2526_MOESM2_ESM.xlsx-Table_S1-Table_S1_Correlation_analysis_of_ARPC1B_with_PN_and_MES_marker_genes_Correlation
Caption: We further utilized GSCs considered invaluable for GBM analysis to compare the expression of ARPC**1**  Additional file 2: Table S1. Correlation analysis of ARPC1B with PN and MES marker genes (Correlation). Table S2. Mass spectrometry result of proteins related with ARPC1B. Table S3. The correlation between the ARPC1B expression and drug sensitivity assessed by Spearman algorithm (correlation)
Genes (11): ARPC1B, ASCL1, CD44, CHI3L1, DLL3, FN1, LYN, NCAM1, OLIG2, SERPINE1, SOX2

Column: 13046_2022_2526_MOESM2_ESM.xlsx-Table_S2-Unnamed_1
Genes (72): ACTN4, ADCY6, ANXA5, ARPC5, C1orf122, CGNL1, CKB, CLEC3B, CORO1C, CORO2B, CREB1, CTSA, DBN1, DRAP1, ECM1, EFHD2, EIF2S1, ELAVL1, FLNA, H1-10, H1-2, H2AZ2, HMGA2, HNRNPA3, IFI16, IL36G, KRT18, KRT8, LAMP1, LDHA, LGALS1, LRRFIP2, MAFF, MAP4, MYH10, NDE1, NUCLEOLIN, PARP1, PFN1, PKP1, POU3F2, PSMB1, RPL12, RPL13, RPL18, RPL21, RPL23A, RPL24, RPL27, RPL28, RPL30, RPL31, RPL35, RPLP2, RPS11, RPS15, RPS17, RPS23, RPS29, RPS7, RPS8, SERPINA1, SERPINA3, SLC25A5, SORBS2, SOX3, SRSF1, TEAD1, TJP1, TMPO, TPM2, YBX1
